Gene lists read by software from the paper's tables and supplementary files (Rummagene). Names were converted to human gene symbols, whatever the organism studied; row order is not kept.

Genes (22): ATXN3, BAG3, CAV1, DYNC1H1, HDAC6, HOOK2, HSP90AB1, HSPA1A, MAPK13, MAPK14, NFE2L2, PRKN, RANBP9, RCAN1, RHEB, SQSTM1, TUBA1A, UBQLN1, UCHL1, ULK1, USP1, YWHAH
Column: 41598_2022_19055_MOESM3_ESM.xlsx-Sheet1-Gene
Caption: Supplementary Information 3

Paper: PMC9440096
